Paper: PMC6534541
Gene lists read by software from the paper's tables and supplementary files (Rummagene). Names were converted to human gene symbols, whatever the organism studied; row order is not kept.

Column: 41467_2019_9900_MOESM4_ESM.xlsx-Fig_4c-e_Suppl_Table_13-Fig_4c_and_Supplementary_Table_13
Caption: Source Data
Genes (281): A2M, ABCB4, ACAD8, ACO1, ACOT2, ACSL1, ADPRH, AGO2, AKAP19, AKAP7, AKTIP, ANLN, ANXA9, AP3S2, APMAP, APOBEC3A, ARHGAP45, ARHGAP9, ARL3, ARPC5L, ASMTL, ATM, AZI2, BACE1, BBS1, BBS4, BCAT1, BCL9L, BEST1, BTBD19, BYSL, C17orf100, C4orf33, CALHM2, CAMK1G, CASP6, CCN4, CCNB2, CD14, CDC42SE1, CDC42SE2, CEP85, CHAC2, CHN2, CLEC5A, CMTM4, COA5, COCH, COQ10B, COX4I1, CPVL, CSNK1G1, CTSL, CTSS, CYB5R2, DENND4A, DENND4C, DENND6B, DHX57, DIS3L, DNAJB5, DTNBP1, DUSP18, DUSP6, DYRK3, EHD1, EIF2B2, EIF4G3, ELOA, ENTPD1, ESCO2, ETV6, EXOSC9, FAM111A, FAM219B, FANCF, FARP1, FCGR2A, FGR, FIGNL1, FN1, FOXJ2, FPR3, FYB1, GALM, GBP5, GGA3, GIT2, GNAI3, GNPDA1, GPR161, GSDMD, HAVCR2, HECTD1, HLA-DQA1, HMBS, ICAM2, IDI1, IGF2BP3, IKZF3, IL10, IL1R1, IL24, IL3RA, IL7R, INSIG1, ITGA11, ITGA2, ITGA6, ITGAE, ITPRIPL2, IVNS1ABP, KCNJ15, KCP, KIF1B, KLF6, KMT2C, KMT2D, LAIR1, LCP2, LIAT1, LONP1, LPCAT1, LPIN2, LPP, LRRC39, LTBP2, LUC7L3, M1AP, MAFF, MAK, MAP7D1, MAPKAPK5, MCUB, MFN1, MFSD6, MIA3, MPEG1, MSC, MTHFD1, MTMR2, MYO1F, NAPSA, NKAPD1, NMI, NMT1, NPC2, NQO2, NT5C2, NT5DC2, OSM, P2RY8, P4HA2, PATZ1, PAXBP1, PCBP2, PCM1, PDCD4, PDK1, PHAF1, PHLDA1, PHTF1, PITPNB, PKM, PLK3, PLTP, POLR2L, POM121, PPCDC, PPFIBP2, PPP1R14B, PPP1R15A, PPP2R5A, PRC1, PRG4, PRKRA, PRPF8, PRR5L, PRRC2B, PSIP1, PTGIR, PTGR1, PTPRC, PTPRE, PTPRK, RAB11FIP1, RAPGEF1, RARA, RFTN1, RHOH, RHOQ, RIN3, RIPOR1, RMDN1, RNF115, RNF168, RNF213, RNF24, RORA, RPRD1A, RPS20, RPS27L, RPS6KA2, RUNX1, RUNX2, RXRA, SCYL3, SDS, SENP6, SERPINE1, SGMS2, SH2B3, SH3BGRL3, SIK2, SIN3A, SLAMF8, SLC1A1, SLC22A5, SLC35F1, SLC3A1, SLC43A3, SLC46A1, SLC7A6OS, SMG1, SMG7, SMPD3, SQSTM1, SRI, ST6GALNAC4, STARD4, STARD5, STAT1, STAT6, STK38, SUN2, SWT1, TBC1D31, TIAM2, TM2D2, TMBIM1, TMED10, TMEM39A, TMEM52B, TOE1, TOR3A, TP53BP1, TPCN1, TPRG1, TRIP10, TRMT5, TSC22D3, TSPAN18, TTC21A, TTC28, TTN, TUBB, TUT7, TXNIP, TYMP, UBAP2L, UBE2Z, UCP2, UNC93B1, USP3, VSIG4, WBP1L, WDFY2, WNK1, WWP1, YPEL3, ZDHHC23, ZEB1, ZMIZ1, ZNF106, ZNF232, ZNF324, ZNF395, ZNF44, ZNF506, ZNF562, ZNF789

Column: 41467_2019_9900_MOESM4_ESM.xlsx-Fig_4c-e_Suppl_Table_13-Unnamed_2
Caption: Source Data
Genes (166): A2M, ACO1, ACSL1, ADPRH, AKTIP, AP3S2, APOBEC3A, ARHGAP45, ARHGAP9, ASMTL, ATM, AZI2, BBS4, BTBD19, C4orf33, CALHM2, CAMK1G, CCN4, CD14, CDC42SE1, CEP85, CHN2, CLEC5A, COA5, COX4I1, CSNK1G1, CTSL, CYB5R2, DENND4A, DHX57, DNAJB5, DTNBP1, DUSP18, DUSP6, EIF2B2, EIF4G3, ELOA, ENTPD1, ETV6, EXOSC9, FAM219B, FANCF, FGR, FN1, FOXJ2, FPR3, FYB1, GALM, GBP5, GGA3, GIT2, GNAI3, GNPDA1, GPR161, GSDMD, HAVCR2, HMBS, IDI1, IGF2BP3, IKZF3, IL1R1, IL24, IL3RA, IL7R, INSIG1, ITGA2, ITGAE, ITPRIPL2, IVNS1ABP, KIF1B, KLF6, KMT2D, LAIR1, LCP2, LPCAT1, LPIN2, LUC7L3, MAFF, MAK, MAP7D1, MAPKAPK5, MFN1, MIA3, MTHFD1, MYO1F, NAPSA, NMI, NMT1, NPC2, NT5C2, P2RY8, PATZ1, PAXBP1, PDCD4, PDK1, PHAF1, PHLDA1, PHTF1, PITPNB, POLR2L, POM121, PPCDC, PPFIBP2, PPP2R5A, PRC1, PRG4, PRKRA, PRPF8, PRRC2B, PSIP1, PTPRK, RAB11FIP1, RHOH, RIN3, RIPOR1, RNF213, RORA, RPRD1A, RPS27L, RPS6KA2, RXRA, SCYL3, SDS, SERPINE1, SGMS2, SH2B3, SH3BGRL3, SLAMF8, SLC22A5, SLC7A6OS, SMG7, SMPD3, ST6GALNAC4, STARD4, STAT1, STK38, SUN2, TBC1D31, TMBIM1, TMEM52B, TOE1, TPCN1, TRIP10, TRMT5, TSC22D3, TTC21A, TTC28, TTN, TUBB, TYMP, UCP2, UNC93B1, USP3, VSIG4, WBP1L, WDFY2, WNK1, WWP1, YPEL3, ZMIZ1, ZNF232, ZNF324, ZNF395, ZNF44, ZNF506, ZNF789

Column: 41467_2019_9900_MOESM4_ESM.xlsx-Fig_4c-e_Suppl_Table_13-Unnamed_4
Caption: Source Data
Genes (156): ABCA1, ABCB4, ACAD8, AEN, ALDH1A2, ALOX5, AMPD3, ANKRD12, ANXA9, AP3S2, ARID5B, ASAP1, ATP6V1C2, BCAT1, BCL2L13, BEST1, CAMK1G, CAMK2G, CDC42SE1, CLEC5A, CNP, CORO1B, CPVL, CRADD, CSNK1G1, CTDSP1, CYTH4, DHCR24, DHX57, DNAAF19, DNAJB5, DNAJB9, DTNBP1, DUSP18, DUSP6, EHD1, ELOA, ETV6, FAM111A, FAM174B, FMNL3, FPR3, GALC, GALNT6, GCNT3, GEMIN4, GIMAP8, GINS4, GM2A, GNA12, GPR161, GPX3, HLA-DQA1, IFITM1, IL10, IL1R1, IL24, IL7R, IRAK2, ITGA5, ITGAE, ITGAM, ITPRIPL2, KCNJ15, KIF11, KLF9, LAIR1, LCP2, LPIN2, M1AP, MAPKAPK5, MFN1, MFSD6, MGAM, MORF4L2, MPEG1, MR1, MRPL49, MSC, MTHFR, MTMR11, NAPSA, NFIX, NMT1, NQO1, NQO2, NT5DC2, NUDT4, PARP10, PCM1, PDE3B, PDXDC1, PHLDA1, PHTF1, PKM, POM121, POM121C, PPT1, PRC1, PRKAG2, PRRC2B, PTPRK, RCAN3, REL, RFTN1, RHOQ, RNF125, RNF168, RNF213, RNF4, RPL36A, RPS27L, RXRA, SENP6, SGMS2, SH3PXD2A, SLAMF8, SLC22A5, SLC2A1, SLC30A4, SLC7A6OS, SLC9A7, SLC9B2, SMC4, SMG7, SMPD3, SPHK1, SPTAN1, SRI, STAT1, STAT6, TANC1, TMEM205, TMEM52B, TNIP1, TOM1, TPRG1, TRAM2, TRIM14, TRMT5, TRPS1, TSC22D3, TTC28, TUBB, VSIG4, WDR33, ZBTB48, ZMIZ1, ZMYND12, ZNF146, ZNF217, ZNF395, ZNF44, ZNF506, ZNF891, ZSWIM4

Column: 41467_2019_9900_MOESM4_ESM.xlsx-Fig_4c-e_Suppl_Table_13-Unnamed_6
Caption: Source Data
Genes (86): ALDH1A2, AMPD3, ANKRD12, AP3S2, BCL2L13, CAMK1G, CAMK2G, CDC42SE1, CLEC5A, CNP, CORO1B, CSNK1G1, CTDSP1, DHCR24, DHX57, DNAJB5, DTNBP1, DUSP18, DUSP6, ELOA, ETV6, FPR3, GEMIN4, GIMAP8, GM2A, GNA12, GPR161, GPX3, IFITM1, IL1R1, IL24, IL7R, IRAK2, ITGAE, ITPRIPL2, LAIR1, LCP2, LPIN2, MAPKAPK5, MFN1, MR1, NAPSA, NMT1, NQO1, PARP10, PHLDA1, PHTF1, POM121, POM121C, PRC1, PRKAG2, PRRC2B, PTPRK, RCAN3, REL, RNF213, RNF4, RPS27L, RXRA, SGMS2, SLAMF8, SLC22A5, SLC2A1, SLC30A4, SLC7A6OS, SLC9A7, SLC9B2, SMG7, SMPD3, STAT1, TMEM52B, TNIP1, TRIM14, TRMT5, TRPS1, TSC22D3, TTC28, TUBB, VSIG4, WDR33, ZBTB48, ZMIZ1, ZNF146, ZNF395, ZNF44, ZNF506

Column: 41467_2019_9900_MOESM4_ESM.xlsx-Fig_4c-e_Suppl_Table_13-Fig_4d_and_Table_S12
Caption: Source Data
Genes (113): AEN, AKIRIN2, ALDH1A2, AP3S2, APMAP, APOBEC3A, APPL2, ASAP1, ATP2B1, BRCA2, CABLES1, CCL3L3, CD300LB, CD69, CETP, CHD8, CHPT1, CPEB3, CPVL, CRADD, CSNK1G1, CYFIP2, CYTH4, DDX21, DENND11, DPH1, DUSP18, DUSP6, DYNLT1, EZH2, FAIM, FAM53B, FGD3, FXYD6, GBP5, GEMIN4, GIMAP4, GLS, GNAI3, GOLGA1, GPX3, GSE1, HEXA, HIF1A, IDI1, IER5, IFI16, IFITM1, IFITM2, IGSF10, IL10, IL24, IL7, KCNJ15, KMT2D, LGMN, LIPA, LYRM1, MAP3K14, MAST4, MCL1, MCUB, MGAM, MYO1F, NASP, NPAT, NUB1, NUCKS1, PATZ1, PCCA, PCK2, PCM1, PDHB, PDLIM4, PHAF1, PIK3R3, PLCXD1, PLEKHA2, PMAIP1, PTGR1, PTPRC, PTPRK, RASSF5, RBMS1, REL, RGMB, RNF4, RPL30, RPL7, RPRD1A, RPS20, RPS24, SERPINE1, SLAMF8, SLC2A3, SLC35E2B, SMG1, SP140, SPHK1, SPIB, TAGAP, THBS1, TIMP3, TLR5, TRIM38, TRIM5, TRMT5, UBE2Z, UFSP2, UQCC6, UTS2, VAT1, ZNF552

Column: 41467_2019_9900_MOESM4_ESM.xlsx-Fig_4c-e_Suppl_Table_13-Unnamed_10
Caption: Source Data
Genes (70): ALDH1A2, AP3S2, APOBEC3A, APPL2, ATP2B1, BRCA2, CD300LB, CD69, CSNK1G1, DUSP18, DUSP6, DYNLT1, EZH2, FAM53B, FGD3, FXYD6, GBP5, GEMIN4, GIMAP4, GLS, GNAI3, GOLGA1, GPX3, GSE1, HEXA, IDI1, IER5, IFI16, IFITM1, IFITM2, IGSF10, IL24, IL7, KMT2D, LGMN, LIPA, LYRM1, MAP3K14, MCL1, MYO1F, NASP, NPAT, NUB1, PATZ1, PDHB, PHAF1, PMAIP1, PTPRK, RBMS1, REL, RNF4, RPL30, RPL7, RPRD1A, RPS24, SERPINE1, SLAMF8, SLC2A3, SLC35E2B, SP140, SPIB, TAGAP, THBS1, TIMP3, TLR5, TRIM38, TRIM5, TRMT5, UQCC6, ZNF552
